Gene lists read by software from the paper's tables and supplementary files (Rummagene). Names were converted to human gene symbols, whatever the organism studied; row order is not kept.

Genes (5): CD19 CD70 TNFRSF17 MSLN CD22
Column: fcell-11-1220376.pdf-2-Target

Paper: PMC10326906
